Gene lists read by software from the paper's tables and supplementary files (Rummagene). Names were converted to human gene symbols, whatever the organism studied; row order is not kept.

Genes (220): ABCA1, ABCA6, ABCB11, ABCB4, ABCC1, ABO, ACADS, ACP2, ACVR1C, AFF1, AKNA, ALDH2, ANK1, APOB, APOC1, APOE, ARAP1, ARCN1, ASCC3, ASGR1, ASRGL1, ATP11A, B4GALT1, BAIAP2L1, BPTF, BRAP, BRCA2, BTNL2, C12orf43, C2CD4A, CALHM6, CCDC18, CCT3, CD36, CDK6, CDK8, CDKAL1, CDKN2C, CELSR2, CERT1, CES1, CETP, CFHR2, CHD9, CMIP, CPS1, CSF1, CTSS, CYP26A1, CYP3A7, CYP7A1, DENND2B, DGAT2, DLG5, DMTN, DNAH11, DOCK6, DOCK7, DOK7, EFHD1, EGF, ENO2, EPHA2, ERAL1, ESRP2, EVI5, FADS1, FADS3, FAF1, FBRSL1, FCGRT, FGFR4, FN3K, FNDC9, FOXA2, FUT2, GALNT2, GCK, GCKR, GDF7, GGT1, GIPC2, GIPR, GLIS3, GLP1R, GOT1, GPAM, HBS1L, HFE, HGFAC, HK1, HLA-B, HLA-C, HLA-DQA1, HLA-DQA2, HLA-DQB1, HLA-DRB1, HNF1A, HNF1B, HSD17B13, IGF1R, IRF2BP1, ITGA1, JMJD1C, KANK1, KCNQ1, KLF14, KMT5A, KPNA2, LIPC, LIPG, LITAF, LMTK2, LPA, LPCAT3, LPL, M6PR, MACO1, MAP2K2, MAP3K7CL, MAU2, MLXIPL, MPP3, MPST, MRC1, MRPL34, MTNR1B, MTTP, MVK, MYO1B, MYO3A, MYO9B, NAA25, NAT2, NBEAL2, NCOR2, NDRG2, NID2, NOTCH4, NR1H4, NUDT13, NUDT5, ONECUT1, OSM, OTX1, PABPC4, PALMD, PANX1, PAX4, PCIF1, PCSK6, PCSK9, PDE3A, PDE6C, PEPD, PFAS, PGAP3, PGS1, PHC1, PIEZO1, PIP5KL1, PKN3, PLA2G12B, PNPLA3, PPARA, PPARG, PPDPF, PSMD13, PTTG1IP, QPCT, RASD1, RBM38, RCN3, RGS17, RORA, RRBP1, RREB1, S1PR2, SCARB1, SCRN3, SERINC2, SHROOM3, SIGLEC1, SIPA1, SLC30A8, SLC4A1, SMIM19, SNRPD2, SNX13, SPC24, SPC25, SPTA1, ST3GAL4, STN1, SULF2, SYNJ2, TFRC, THOC7, TIMD4, TM4SF4, TMC6, TMEM248, TMEM258, TMEM50A, TMEM97, TRIM5, TRPS1, TXNL4B, UBE2L3, UGT2B7, VEGFA, WBP2NL, WDR81, WFS1, WIPI1, XKR9, ZBTB20, ZBTB42, ZHX3, ZNF827
Column: 41467_2022_34163_MOESM3_ESM.xlsx-Suppl_Data2-Unnamed_24
Caption: The study scheme is summarized in Fig. **1**  Supplementary Data 1-24

Genes (263): ABCA1, ABCA6, ABCB10, ABCB11, ABCB4, ABCB9, ABCC1, ABCC2, ABO, ACACB, ACVR1C, ADCY5, AFDN, AFF1, AKNA, ALDH2, ANGPTL8, ANK1, APOA5, APOB, APOC1, APOE, ARAP1, ARCN1, ARHGAP29, ARPC1B, ASAP3, ASCC3, ATP11A, B4GALT1, BAIAP2L1, BMF, BPTF, BUD13, C1S, C20orf173, C4orf17, CALD1, CCT3, CD163, CD276, CD36, CDC123, CDK6, CDKAL1, CELSR2, CEPT1, CES1, CFH, CFHR2, CHD9, CIMAP1A, CMIP, CNPY2, CPS1, CREB3L2, CROT, CSF1, CUX2, CYFIP2, CYP7A1, CYP8B1, DAB2, DEF6, DENND2B, DGAT2, DLG5, DMTN, DNAH11, DOCK7, DR1, DYRK1A, E2F3, EFHD1, EGF, EHBP1, EHBP1L1, EHF, ENSA, ENTR1, EYA3, FADS1, FAF1, FAM227A, FBRSL1, FCGRT, FDFT1, FN3K, FOXA2, FUT2, GAD2, GALNT2, GAPDHS, GAS6, GCKR, GGT1, GIPR, GLIS3, GLP1R, GOT1, GOT2, GPAM, GPR155, GPR180, GPR39, GRB10, GSDMD, GSK3B, HBS1L, HDLBP, HEATR5B, HGFAC, HK1, HLA-DRB1, HMG20A, HMGCR, HNF1A, HNF1B, HPR, HSD17B13, IGF1R, IGF2BP2, INHBC, INSR, ITGA1, JAZF1, JMJD1C, KANK1, KAT2B, KCNQ1, KLF10, KPNA2, KRT8, LIN9, LIPC, LITAF, LMO1, LMTK2, LPA, LPL, LRRK2, LUC7L, M6PR, MACO1, MADD, MAFF, MAP3K7CL, MAU2, MET, MLXIPL, MPP3, MTNR1B, MVK, MYBPC3, MYO1B, MYO9B, N4BP2L1, NAA25, NAT2, NCOA2, NCOR2, NDRG2, NFATC2, NFATC3, NID2, NINJ1, NOTCH4, NPEPPS, NR1H4, NSD1, NUP210L, OIT3, ONECUT2, PANX1, PARD3, PAX4, PCSK6, PCSK9, PDCD5, PDX1, PEPD, PFAS, PGAP3, PGS1, PIEZO1, PIK3AP1, PKN3, PLA2G12B, PLCE1, PNPLA3, PPARD, PPARG, PRR5L, PTPN3, PTTG1IP, QPCT, QPCTL, QSOX2, RCN3, RGL1, RGS12, RGS17, RGS9, RHPN2, RMND1, RNF6, RORA, RPS11, RRBP1, RREB1, SCARB1, SF3A1, SH3YL1, SHROOM3, SIGLEC1, SLC20A2, SLC2A2, SLC30A8, SLC4A1, SLCO4A1, SMC1B, SMG6, SNX13, SOX6, SPC24, SPC25, SPTA1, SPTY2D1, ST3GAL4, SULF2, SYNJ2, TCF7L2, TFRC, THOC7, TM4SF4, TM6SF2, TMC6, TMED5, TMEM258, TMEM97, TMPRSS6, TNFAIP8, TPM3, TRIM5, TRMO, TRPS1, TXNL4B, UBASH3B, UBE2L3, UGT2B7, UNK, WBP2NL, WDR81, WFS1, WIPI1, YKT6, ZBTB20, ZBTB42, ZEB1, ZFPM1, ZHX3, ZNF827, ZZZ3
Column: 41467_2022_34163_MOESM3_ESM.xlsx-Suppl_Data4-Unnamed_25; 41467_2022_34163_MOESM3_ESM.xlsx-Suppl_Data13-Unnamed_1
Caption: The study scheme is summarized in Fig. **1**  Supplementary Data 1-24

Genes (66): A2ML1, ABO, APOA5, APOE, ASAP3, CD163, CDKN2C, CNTN5, CPNE5, CYP26A1, CYP3A7, DCPS, DNMT1, DSTN, EEIG1, ELP6, EMSY, FABP3, FCHO2, FGFR4, GABBR1, GCKR, GFI1, GPAM, GSTA2, HBG2, HERPUD1, HHEX, HLA-DQA1, HLA-DRA, HLA-DRB1, HMG20A, INAFM2, KLF14, KLHL8, KMT5A, LIPG, LPL, LTBP3, MACO1, MLXIPL, MRC1, NOC3L, ONECUT1, PABPC4, PALM3, PLTP, PROX1, PTTG1IP, RBM38, RFX6, RPS7, SCARB1, SEC16A, SH3PXD2A, SIPA1L2, SMIM45, SND1, SNRPC, SPC25, TIMD4, UBE2L3, UBXN2B, USP33, VEGFA, ZBTB7A
Column: 41467_2022_34163_MOESM3_ESM.xlsx-Suppl_Data4-Unnamed_26
Caption: The study scheme is summarized in Fig. **1**  Supplementary Data 1-24

Genes (129): ABCA1, ABCB11, ABCC1, ABO, ADAM10, AKT1, ALDH1A2, ALDH2, ANGPTL8, ANK1, AP1G1, APOB, APOC1, APOC3, APOE, BCAM, BUD13, CACNB2, CAMK2B, CD36, CELSR2, CERT1, CETP, CFH, CFHR2, CHD9, CNNM1, CREB5, CSF1, CUX2, CYP7A1, DAB2, DGKB, DHCR24, DLG5, DNAH11, DOCK6, ECD, EHF, ELAPOR1, EYA3, FBRSL1, FCGRT, FFAR4, FOXA2, G6PC2, GALNT2, GAS6, GCK, GCKR, GGT1, GIPR, GLIS3, GOT1, GPAM, GPR155, GSTM5, HBS1L, HECTD4, HLA-DRB1, HMGCR, HNF1A, HORMAD2, HPR, HS1BP3, INHBC, INHBE, IST1, JAZF1, KANK1, KCNQ1, LDLR, LIPC, LITAF, LPA, LPL, LRRC75B, M6PR, MACO1, MAPKAPK5, MYO9B, NCOR2, NDUFAF7, NECTIN2, NLRC5, NOTCH4, NPEPPS, NUP93, OIT3, OSM, PANX1, PAX4, PCSK9, PHC1, PIEZO1, PLA2G12B, PLTP, PMFBP1, POC5, PSRC1, QPCT, RCN3, RGS17, RNF214, RORA, RRBP1, SCARB1, SESN2, SF3A1, SIK3, SLC12A3, SLC20A2, SPC24, SPC25, SUGP1, TECTB, TFRC, TM4SF4, TM6SF2, TMC6, TMC8, TOMM40, TXNL4B, USP24, VPS13C, WDR81, YKT6, ZBTB42, ZPR1
Column: 41467_2022_34163_MOESM3_ESM.xlsx-Suppl_Data5-Unnamed_24
Caption: The study scheme is summarized in Fig. **1**  Supplementary Data 1-24

Genes (46): ABCB11, ANKRD31, APOA5, APOE, ASAP3, BCAM, BSND, CABP1, CBX3, CDC42BPB, CELSR2, CEP55, CETP, CHD9, CSF1, CYP26A1, DSTN, EEIG1, GCKR, GPAM, H4C3, HERPUD1, HLA-DOA, HLA-DQA1, HLA-DQB1, HLA-DRB1, LACTBL1, LIPG, LPL, MACO1, MRC1, PDK1, PIP5KL1, PLTP, RBM20, SCARB1, SPC25, TFRC, TMEM61, TOMM40, TRAF3, TRMT61A, TSBP1, UPB1, VEGFA, WDR81
Column: 41467_2022_34163_MOESM3_ESM.xlsx-Suppl_Data5-Unnamed_25
Caption: The study scheme is summarized in Fig. **1**  Supplementary Data 1-24

Genes (51): ABCA1, ABCA10, ABCG5, ABCG8, ACACB, ANGPTL3, ANGPTL8, APOA4, APOB, APOC3, BCAM, BRCA1, BUD13, CEACAM16, CES1, CETP, COA1, EPB42, EVI5, EXOC3L2, FREM3, G6PC2, GLP1R, GOT1, GPT, HNF4A, KIFC2, LDLR, LDLRAP1, LIPG, LPL, LRPPRC, MLX, NECTIN2, NPC1L1, NR0B2, PCSK9, PFKM, PKLR, PLA2G12A, PPP1R16A, PVR, SCARB1, SIGLEC1, SLC12A3, SLC30A8, SLC4A1, SPATC1, SUSD2, TIMD4, ZNF296
Column: 41467_2022_34163_MOESM3_ESM.xlsx-Suppl_Data7-Unnamed_28
Caption: The study scheme is summarized in Fig. **1**  Supplementary Data 1-24

Genes (133): A1CF, ABCA1, ABCA6, ABCA8, ABCB4, ABCB9, ABCC2, ABCG5, ACACB, ADH1B, AMIGO1, ANGPTL4, ANGPTL8, ANK1, ANKH, ANKS3, ANO5, APOA1, APOA4, APOA5, APOB, APOC3, APOH, ARHGAP39, BCAM, BCL3, CABIN1, CBLC, CCL22, CD300LG, CDC25A, CDKN2A, CELSR2, CETP, CHTF8, CKAP5, COL18A1, DNMBP, DOCK6, DVL2, EIF2B4, ELAPOR1, ELP1, FGB, FN3K, G6PC2, GLP1R, GOT1, GPT, HBB, HFE, HKDC1, HNF1A, HNF4A, IRGC, JAK2, KEL, KIFC2, KRI1, LCAT, LDLR, LIPC, LIPG, LPA, LPL, LRRC24, MAP1A, MC4R, MCL1, MFSD12, MRC1, MTTP, MYBPHL, MYH9, NLRC5, NOSTRIN, NPC1L1, NR1H3, OR8U1, P2RX7, PAFAH1B2, PCK1, PCSK6, PCSK9, PDE3B, PGP, PIEZO1, PIWIL3, PLA2G12A, PLD1, PLEC, PLEKHH2, PLIN1, PPP2R1B, PRKAG1, PRPF38B, PVR, RAB21, RECQL4, RHAG, RIPOR1, RNF123, RORC, SCARB1, SEMA4G, SERPINA1, SH2B3, SH3TC1, SIGLEC1, SLC12A3, SLC22A1, SLC22A3, SLC25A30, SLC30A10, SLC33A1, SNX8, SOS2, SPTA1, STARD3, TDRD15, TFR2, TIRAP, TMC8, TMED6, TMEM106C, TSPYL6, UGT2B7, UPB1, ZNF229, ZNF251, ZNF426, ZNF574, ZYX
Column: 41467_2022_34163_MOESM3_ESM.xlsx-Suppl_Data8-Unnamed_11
Caption: The study scheme is summarized in Fig. **1**  Supplementary Data 1-24

Genes (54): ABCA1, ABCA10, ABCA6, ABCG5, ABCG8, ACACB, ANGPTL3, APOA4, APOB, APOC3, APOE, BCAM, BRCA1, BUD13, CEACAM16, CES1, CETP, COA1, DOCK6, DOCK7, EVI5, EXOC3L2, G6PC2, GCK, GGT1, GLP1R, GOT1, GPT, KCTD10, KIFC2, LDLR, LDLRAP1, LIPG, LPL, LRPPRC, MACO1, MLX, MPP3, NECTIN2, NPC1L1, PCSK9, PPP1R16A, PVR, SCARB1, SIGLEC1, SLC12A3, SLC30A8, SLC39A4, SLC4A1, SPATC1, SPC24, SUSD2, TIMD4, ZNF296
Column: 41467_2022_34163_MOESM3_ESM.xlsx-Suppl_Data9-Unnamed_7
Caption: The study scheme is summarized in Fig. **1**  Supplementary Data 1-24

Genes (15): ABCA1, APOB, BCAM, BUD13, CEACAM16, CES1, EXOC3L2, KIFC2, LRPPRC, MLX, NECTIN2, PVR, SPATC1, SUSD2, ZNF296
Column: 41467_2022_34163_MOESM3_ESM.xlsx-Suppl_Data10-Unnamed_3
Caption: The study scheme is summarized in Fig. **1**  Supplementary Data 1-24

Genes (289): ABCA1, ABCA10, ABCA6, ABCB10, ABCB11, ABCB4, ABCB9, ABCC1, ABCC2, ABCG5, ABCG8, ABO, ACACB, ACVR1C, ADCY5, AFDN, AFF1, AKNA, ALDH2, ANGPTL3, ANGPTL8, ANK1, APOA4, APOA5, APOB, APOC1, APOC3, APOE, ARAP1, ARCN1, ARHGAP29, ARPC1B, ASAP3, ASCC3, ATP11A, B4GALT1, BAIAP2L1, BMF, BPTF, BRCA1, BUD13, C1S, C20orf173, C4orf17, CALD1, CCT3, CD163, CD276, CD36, CDC123, CDK6, CDKAL1, CELSR2, CEPT1, CES1, CETP, CFH, CFHR2, CHD9, CIMAP1A, CMIP, CNPY2, COA1, CPS1, CREB3L2, CROT, CSF1, CUX2, CYFIP2, CYP7A1, CYP8B1, DAB2, DEF6, DENND2B, DGAT2, DLG5, DMTN, DNAH11, DOCK7, DR1, DYRK1A, E2F3, EFHD1, EGF, EHBP1, EHBP1L1, EHF, ENSA, ENTR1, EPB42, EVI5, EYA3, FADS1, FAF1, FAM227A, FBRSL1, FCGRT, FDFT1, FN3K, FOXA2, FREM3, FUT2, G6PC2, GAD2, GALNT2, GAPDHS, GAS6, GCKR, GGT1, GIPR, GLIS3, GLP1R, GOT1, GOT2, GPAM, GPR155, GPR180, GPR39, GPT, GRB10, GSDMD, GSK3B, HBS1L, HDLBP, HEATR5B, HGFAC, HK1, HLA-DRB1, HMG20A, HMGCR, HNF1A, HNF1B, HNF4A, HPR, HSD17B13, IGF1R, IGF2BP2, INHBC, INSR, ITGA1, JAZF1, JMJD1C, KANK1, KAT2B, KCNQ1, KLF10, KPNA2, KRT8, LDLR, LDLRAP1, LIN9, LIPC, LIPG, LITAF, LMO1, LMTK2, LPA, LPL, LRRK2, LUC7L, M6PR, MACO1, MADD, MAFF, MAP3K7CL, MAU2, MET, MLXIPL, MPP3, MTNR1B, MVK, MYBPC3, MYO1B, MYO9B, N4BP2L1, NAA25, NAT2, NCOA2, NCOR2, NDRG2, NFATC2, NFATC3, NID2, NINJ1, NOTCH4, NPC1L1, NPEPPS, NR0B2, NR1H4, NSD1, NUP210L, OIT3, ONECUT2, PANX1, PARD3, PAX4, PCSK6, PCSK9, PDCD5, PDX1, PEPD, PFAS, PFKM, PGAP3, PGS1, PIEZO1, PIK3AP1, PKLR, PKN3, PLA2G12A, PLA2G12B, PLCE1, PNPLA3, PPARD, PPARG, PPP1R16A, PRR5L, PTPN3, PTTG1IP, QPCT, QPCTL, QSOX2, RCN3, RGL1, RGS12, RGS17, RGS9, RHPN2, RMND1, RNF6, RORA, RPS11, RRBP1, RREB1, SCARB1, SF3A1, SH3YL1, SHROOM3, SIGLEC1, SLC12A3, SLC20A2, SLC2A2, SLC30A8, SLC4A1, SLCO4A1, SMC1B, SMG6, SNX13, SOX6, SPC24, SPC25, SPTA1, SPTY2D1, ST3GAL4, SULF2, SYNJ2, TCF7L2, TFRC, THOC7, TIMD4, TM4SF4, TM6SF2, TMC6, TMED5, TMEM258, TMEM97, TMPRSS6, TNFAIP8, TPM3, TRIM5, TRMO, TRPS1, TXNL4B, UBASH3B, UBE2L3, UGT2B7, UNK, WBP2NL, WDR81, WFS1, WIPI1, YKT6, ZBTB20, ZBTB42, ZEB1, ZFPM1, ZHX3, ZNF827, ZZZ3
Column: 41467_2022_34163_MOESM3_ESM.xlsx-Suppl_Data16-Unnamed_1
Caption: The study scheme is summarized in Fig. **1**  Supplementary Data 1-24

Genes (16): ABCA1, ABCG5, ABCG8, APOB, APOC3, BRCA1, CEACAM16, CETP, EPB42, GPT, HNF4A, LDLR, LRPPRC, PCSK9, PKLR, SLC12A3
Column: 41467_2022_Article_34163.nxml--Gene
Caption: as of uncertain significance, and five pathogenic (two returned conflicting interpretations of pathogenicity; Table **1**)  Rare associations annotated in ClinVar databasePCSK91.69E-13PKLRAPOB1.00E-33ABCG51.63E-10ABCG81.81E-10LRPPRCABCA12.14E-087.96E-12GPTAPOC32.39E-28EPB42SLC12A3CETPBRCA1LDLR1.07E-124.29E-18CEACAM16HNF4A

Paper: PMC9636136
